Paper: PMC13563630
Gene lists read by software from the paper's tables and supplementary files (Rummagene). Names were converted to human gene symbols, whatever the organism studied; row order is not kept.

Column: v1.xml-1-isolation_no; ao6c06162_si_001.pdf-0-Isolation
Genes (7): C2 C3 C4A C5 C6 C7 C9

Column: v1.xml-2-Unnamed_0
Genes (10): C2 C3 C4A C5 C6 C7 C9 MAOA PC TBXT

Column: v1.xml-2-inhibition_1
Genes (9): C2 C3 C4A C5 C6 C7 C9 PC TBXT
